Source: Rummagene, which extracts columns of genes from supplementary tables. Genes are given as human symbols even where the study used another organism, and not in the table's order.

Genes (37): TEX26, QSER1, CACNA2D1, BBS9, ZC3H13, DDX10, ICA1, TM9SF3, DOCK4, BTAF1, NCOA1, WDR70, ITM2B, PHKB, RAPGEF5, CDK8, SHOC2, TBCEL, SYT9, ATAD2B, COPB1, TDRD3, SATB1, PANK3, ZMYM2, SBF2, ST7L, KDM3A, PRKCE, HYDIN, ARCN1, DMTF1, TIAL1, MTREX, UBE4A, TRIM37, CPLANE1
Column: 41598_2017_16344_MOESM2_ESM.xlsx-Table_S6-Unnamed_5
Caption: and the X chromosome. A full list of the circRNAs is presented in Table **S2**  Supplementary Tables S2-S6

Paper: PMC5700919
